Source: Rummagene, which extracts columns of genes from supplementary tables. Genes are given as human symbols even where the study used another organism, and not in the table's order.

Genes (6): IKBKG, PAEP, STAG1, STAG2, STAG3, STS
Column: 8658973.f1.docx-1-Variable; 8658973.f1.docx-2-Variables

Paper: PMC11987076
